Source: Rummagene, which extracts columns of genes from supplementary tables. Genes are given as human symbols even where the study used another organism, and not in the table's order.

Genes (9): ALK, FANCA, FAT1, MED12, PARP1, PTPRT, SPTA1, TET2, TP53
Column: 41388_2025_3546_MOESM1_ESM.docx-2-Symbol

Genes (9): ALK, ANKRD26, CTLA4, DNMT1, EPHA5, MCL1, NF1, POLR1G, TP53
Column: 41388_2025_3546_MOESM1_ESM.docx-3-Symbol

Genes (18): ASXL1, CCND3, CIC, COP1, DNMT3B, FOXP1, MAP3K4, MCL1, MDM2, PAX7, PIK3C2B, PTPRT, RPS6KA4, RUNX1, SH2B3, SOCS1, TP53, VTCN1
Column: 41388_2025_3546_MOESM1_ESM.docx-4-Symbol

Genes (15): CIC, EP300, ERBB4, FLT3, GATA6, INPP4A, KAT6A, KRAS, MCL1, PTPRD, SH2B3, SMAD4, STAG1, TP53, ZFHX3
Column: 41388_2025_3546_MOESM1_ESM.docx-5-Symbol

Genes (13): ADGRA2, ANKRD11, APC, DNMT3B, EMSY, FGFR4, HRAS, KRAS, MED12, SETBP1, SOX9, TCF7L2, TP53
Column: 41388_2025_3546_MOESM1_ESM.docx-6-Symbol

Genes (60): ACVR1B, AKT1, AKT3, ALK, ASXL1, ATM, B2M, BCL6, BCR, BMPR1A, CARD11, CASP8, CD274, CREBBP, CTNNB1, CUX1, DNMT3A, DOT1L, E2F3, EP300, ERBB4, ERG, EZH2, FGFR1, FGFR2, FLI1, FLT4, FOXP1, GLI1, GRIN2A, H3C13, IRF2, JAK2, KAT6A, KDM6A, LRP1B, MAP3K4, MSH2, MTOR, NOTCH1, NSD1, PAK3, PDCD1, PIK3CD, PTEN, PTPRD, RANBP2, RET, RPS6KA4, SMC3, SMO, SPEN, SPTA1, SUFU, TCF3, TCF7L2, TENT5C, TP63, TSHR, ZFHX3
Column: 41388_2025_3546_MOESM1_ESM.docx-7-Symbol

Paper: PMC12500471
